Paper: PMC3964313
Gene lists read by software from the paper's tables and supplementary files (Rummagene). Names were converted to human gene symbols, whatever the organism studied; row order is not kept.

Column: msb201329-s3.xls-SNV_Annotation-Unnamed_1; msb201329-s3.xls-SNV_Annotation-Unnamed_26
Caption: Supplementary Dataset 2
Genes (21): ABL1, APC, BRAF, CSF1R, CTNNB1, EGFR, FGFR2, FGFR3, FLT3, KDR, KIT, KRAS, MET, PDGFRA, PIK3CA, PTPN11, RET, SMAD4, SMO, STK11, TP53

Column: msb201329-s2.xls-List_of_covered_genes-Genes_amplified_by_the_Ion_AmpliSeq_Cancer_Panel_1_0
Caption: Supplementary Dataset 1
Genes (46): ABL1, AKT1, ALK, APC, ATM, BRAF, CDH1, CDKN2A, CSF1R, CTNNB1, EGFR, ERBB2, ERBB4, FBXW7, FGFR1, FGFR2, FGFR3, FLT3, GNAS, HNF1A, HRAS, IDH1, JAK2, JAK3, KDR, KIT, KRAS, MET, MLH1, MPL, NOTCH1, NPM1, NRAS, PDGFRA, PIK3CA, PTEN, PTPN11, RB1, RET, SMAD4, SMARCB1, SMO, SRC, STK11, TP53, VHL
